Gene lists read by software from the paper's tables and supplementary files (Rummagene). Names were converted to human gene symbols, whatever the organism studied; row order is not kept.

Genes (8): ACAN COL10A1 COL1A1 COL2A1 COMP GAPDH MMP13 SOX9
Column: mmc1.docx-0-Primer

Paper: PMC12860624
